Source: Rummagene, which extracts columns of genes from supplementary tables. Genes are given as human symbols even where the study used another organism, and not in the table's order.

Genes (10): PROX1, CRY2, MADD, MTNR1B, ADCY5, FADS1, ADRA2A, CDKAL1, GCK, GLIS3
Column: 12920_2021_Article_1123.nxml--Locus
Caption: increased risk of diabetes postpartum (OR for the C-allele 0.47 (CI: 0.30–0.73), p = 0.000**5**  SNPs with nominal p-values for association with diabetes up to 5 years after a pregnancy complicated by GDMADAMTS9-AS2GCKCENTD2ZFAND6THADAZBED3

Genes (5): ZBED3, ZFAND6, THADA, GCK, ARAP1
Column: 12920_2021_Article_1123.nxml--Gene_nearest_gene

Paper: PMC8606068
